Paper: PMC6697530
Source: Rummagene, which extracts columns of genes from supplementary tables. Genes are given as human symbols even where the study used another organism, and not in the table's order.

Column: EMS83607.pdf-0-Gene
Genes (13): ABCA1 ALDH1L1 APOA4 BOD1L1 CES1 DBH DLK1 DSCAML1 EPB41L5 FAM151A NR1H3 PCDHA3 THBS4

Column: EMS83607.pdf-1-Gene
Genes (10): AP1M2 CD300LG CDH3 CETP DPEP3 DVL2 G6PC1 KRT40 LIPG SLC13A5

Column: EMS83607.nxml--Gene; EMS83607-supplement-Supplementary_Tables.xlsx-Supplementary_Table_13-Unnamed_1; EMS83607-supplement-Supplementary_Tables.xlsx-Supplementary_Table_20-Unnamed_7
Caption: variants (six PTVs, 20 missense) that conditional analysis and literature review suggest are novel (**Table 1**)  Novel associations with predicted deleterious variants from FinMetSeq alone or combined analysisFAM151A8.9×10-14EPB41L52.5×10-6ALDH1L1BOD1L1THBS4PCDHA3ABCA1DBHNR1H3HDL2-C*VLDL-C*APOA4DSCAML1DLK1CES1ApoA1*CETPHDL-CDPEP3CDH3SLC13A5DVL2KRT40G6PC5.8×10-61.6×10-51.0×10-6CD300LG1.3×10-78.1×10-8LIPG3.1×10-69.0×10-6AP1M2IDL-C*IDL-P*Remnant-C*ANGPTL8HSD17B14ACSS1
Genes (26): ABCA1 ACSS1 ALDH1L1 ANGPTL8 AP1M2 APOA4 BOD1L1 CD300LG CDH3 CES1 CETP DBH DLK1 DPEP3 DSCAML1 DVL2 EPB41L5 FAM151A G6PC1 HSD17B14 KRT40 LIPG NR1H3 PCDHA3 SLC13A5 THBS4

Column: EMS83607-supplement-Supplementary_Tables.xlsx-Supplementary_Table_7-Unnamed_8; EMS83607-supplement-Supplementary_Tables.xlsx-Supplementary_Table_10-Unnamed_15
Caption: sequenced exomes, we identified 1,318,781 single nucleotide variants (SNVs) and 92,776 insertion/deletion (indel) variants (**Supplementary Tables 1-3**)
Genes (214): ABCA1 ABCB11 ABCG5 ABCG8 ACSS1 ADAMTS17 ADIPOQ AHSG ALDH1L1 AMZ1 ANGPTL3 ANGPTL4 ANKH AP1G1 AP1M2 APCS APOA5 APOB APOC2 APOC3 APOE ARL2BP ATMIN ATP13A1 ATXN1L ATXN7L2 BABAM2 BAZ1B BCL7B BOD1L1 BRD10 BRINP2 BUD13 C10orf62 C12orf43 C16orf46 CALB2 CAPN2 CARM1 CCDC158 CCDC38 CD300LG CDC25A CDC37L1 CDH13 CDK6 CELSR2 CENPN CENPW CERT1 CES1 CETP CLDN10 CLTCL1 COL7A1 CPS1 CPT1A CRP CTRL CYB5B CYB5R5 DHODH DNAH11 DNM2 DOCK6 DOCK7 DPEP3 DSCAML1 ECHDC1 EIF4A2 F12 FADS1 FADS2 FADS3 FAM151A FBXO4 FCGRT FEN1 FGFR4 FNDC3B FZD9 G6PC1 GC GCKR GCSH GDF5 GLDC GLS2 GMIP GNA12 GPN1 GTF3C2 HAL HERPUD1 HMGCR HNF1A HNF4A IGHMBP2 IL6R IST1 KANK2 KLK1 KLKB1 KNG1 KNL1 KRT19 KRT32 KRT35 KRT40 LCAT LDHAL6B LDLR LEPR LILRA3 LILRA5 LILRB2 LIPC LIPG LPL MARVELD3 MBL2 MED23 MEF2B MIP MLXIPL MRPL21 MT1F MTMR11 MYBPHL MYO1E MYOF MYRF NCAN NDRG2 NFAT5 NR1H3 NRBP1 OASL OR10J1 PAH PARPBP PARS2 PARVB PBX4 PCDHA3 PCSK7 PCSK9 PF4 PHLPP2 PKD1 PKD1L2 PKD1L3 PLCG2 PLXNC1 PMFBP1 PML POC5 POLK PPBP PSMB10 PSRC1 QRFPR RAB3IL1 RANBP6 RBMS2 RELN REV3L RFC4 RIC1 RNF111 RSRC1 SERPINA1 SIDT2 SIK3 SLC12A3 SLC12A4 SLC13A5 SLC16A10 SLC16A13 SLC25A1 SLC38A8 SLC39A2 SLC44A2 SLC4A1AP SMARCA4 SPATA31H1 SSBP3 ST6GAL1 SUGP1 SUGP2 TAT TBL2 TBX2 TDRD10 TIMELESS TM6SF2 TMEM258 TMEM89 TOMM40 TTC22 TTC4 TUT4 TYK2 UNC13A UNC80 USP1 USP24 YIPF2 ZCCHC7 ZNF101 ZNF253 ZNF574 ZNF682 ZPR1

Column: EMS83607-supplement-Supplementary_Tables.xlsx-Supplementary_Table_8-Unnamed_13
Caption: sequenced exomes, we identified 1,318,781 single nucleotide variants (SNVs) and 92,776 insertion/deletion (indel) variants (**Supplementary Tables 1-3**)
Genes (69): ABCA1 ANGPTL3 ANGPTL4 AP1M2 APOA5 APOB APOC3 APOE ARL2BP ATP13A1 BAZ1B BCL7B BRINP2 BUD13 CELSR2 CETP COL7A1 CYB5R5 DNM2 DOCK6 DOCK7 DSCAML1 FADS1 FADS2 FAM151A FEN1 G6PC1 GCKR GLDC GMIP GNA12 GPN1 HMGCR LCAT LDHAL6B LDLR LPL MEF2B MLXIPL MRPL21 MYBPHL MYO1E MYRF PARS2 PBX4 PCSK9 PF4 POLK PPBP PSRC1 RNF111 SIDT2 SIK3 SLC4A1AP SPATA31H1 SSBP3 SUGP1 TAT TM6SF2 TMEM258 TMEM89 TOMM40 USP1 USP24 ZNF101 ZNF253 ZNF574 ZNF682 ZPR1

Column: EMS83607-supplement-Supplementary_Tables.xlsx-Supplementary_Table_9-Unnamed_2
Caption: sequenced exomes, we identified 1,318,781 single nucleotide variants (SNVs) and 92,776 insertion/deletion (indel) variants (**Supplementary Tables 1-3**)
Genes (21): ABCA1 ALDH1L1 APOB APOC3 CETP CIMAP1D CLDN10 FAM151A FNDC3B HAL LDLR LIPG LPL NPR3 NUDT22 PAH SARDH SECTM1 SLC13A5 THBS4 ZCCHC7

Column: EMS83607-supplement-Supplementary_Tables.xlsx-Supplementary_Table_11-Unnamed_9
Caption: sequenced exomes, we identified 1,318,781 single nucleotide variants (SNVs) and 92,776 insertion/deletion (indel) variants (**Supplementary Tables 1-3**)
Genes (113): ABCA1 ACSS1 ADAMTS17 ADIPOQ AHSG ALDH1L1 ANGPTL3 ANGPTL4 ANKH AP1M2 APOA5 APOB APOC3 APOE ARL2BP ATP13A1 BAZ1B BCL7B BOD1L1 BRINP2 BUD13 C10orf62 C8orf76 CD300LG CELSR2 CES1 CETP CLDN10 CPT1A CPZ CRP CYB5B DHODH DNM2 DOCK7 DPEP3 DSCAML1 F12 FADS2 FAM151A FBXO4 FCGRT FGFR4 FZD9 G6PC1 GAREM1 GCKR GLDC GMIP GPN1 KLK1 KNL1 KRT19 KRT32 KRT35 KRT40 LCAT LDHAL6B LDLR LEPR LIPC LIPG LPL MEF2B MLXIPL MYO1E MYOF NCAN NFAT5 NR1H3 PARPBP PARS2 PBX4 PCDHA3 PCSK7 PCSK9 PF4 PI4K2A PKD1 PKD1L2 PLXNC1 PMFBP1 PPBP PSRC1 QRFPR RELN RNF111 RSRC1 SERPINA1 SIK3 SLC12A3 SLC12A4 SLC13A5 SLC16A13 SMARCA4 SPATA31H1 SUGP1 SUGP2 TBL2 TM6SF2 TOMM40 TTC22 TTC4 UNC13A USP1 USP24 ZCCHC7 ZNF101 ZNF253 ZNF512 ZNF682 ZNF93 ZPR1

Column: EMS83607-supplement-Supplementary_Tables.xlsx-Supplementary_Table_12-Unnamed_9
Caption: sequenced exomes, we identified 1,318,781 single nucleotide variants (SNVs) and 92,776 insertion/deletion (indel) variants (**Supplementary Tables 1-3**)
Genes (717): AARS1 ABCA1 ABCA12 ABCA13 ABCC10 ABCC4 ABCC8 ABCF3 ABCG1 ABCG8 ABL1 ABLIM3 ABO ACACB ACADL ACCS ACOD1 ACOX3 ACP1 ACSS1 ACSS3 ACTR2 ADA ADAMTS17 ADAMTS6 ADAMTS7 ADAMTSL3 ADGRL3 ADSL AFDN AFF3 AGBL4 AGL AGR2 AIRE AK7 AKAP13 AKAP6 ALDH1L1 AMBRA1 AMPD1 AMPD2 AMZ1 ANGPTL3 ANGPTL4 ANGPTL8 ANK2 ANKRD10 ANKRD54 ANKRD55 ANKS1A ANXA11 ANXA9 AOC3 AP1M2 APOA4 APOA5 APOB APOC2 APOC3 APOC4 APOE APOL3 ARHGAP18 ARHGEF10 ARHGEF37 ARRB1 ASGR1 ATG2A ATG9B ATP11B ATP13A1 ATP5MC2 ATP6V0A1 ATP6V0E2 ATP6V1B1 ATXN1L ATXN7L3 AVPI1 BABAM2 BAIAP2L2 BARD1 BAZ1B BAZ2B BCAT2 BCL7A BCL7B BCR BIRC3 BLTP3A BRCA1 BRCA2 BRINP2 BTAF1 BTC BTG1 BUD13 C11orf24 C11orf58 C16orf89 C2CD2 C8orf34 C9 CACNA1E CACNA1I CAMKK2 CBFA2T2 CBLC CCDC8 CCDC88C CCDC89 CCT3 CD101 CD200 CDC123 CDC14A CDC25A CDH23 CDH3 CDIP1 CDK6 CEBPE CELF4 CELSR2 CENPW CEP164 CERT1 CES1 CETP CFAP61 CFB CHCT1 CHD4 CHI3L2 CIMAP1D CLASP2 CLEC4M CLIP2 CLPTM1 CLSTN1 CLSTN2 CNST COL11A1 COL22A1 COL2A1 COL7A1 COP1 COQ5 CORO7 CPNE2 CPSF2 CPT1A CRABP1 CREB3L2 CREBZF CRISPLD1 CRLF1 CRPPA CSNK1G2 CTXN2 CUL4A CUL7 CWH43 CYP2A13 CYS1 DACT3 DBF4B DBH DDX21 DEF6 DENND1A DHTKD1 DHX8 DIP2C DLK1 DNAAF2 DNAAF9 DNAH1 DNAH10 DNAH3 DNAH6 DNAH7 DNM1L DNM2 DOCK6 DOCK7 DOCK9 DOK6 DOK7 DOLK DOP1B DPEP3 DSCAML1 DSG2 DSP DTX4 DUSP16 DVL1 DVL2 DXO EBF2 EBPL EEIG1 EIF4EBP2 EIF4G3 ELL ELMOD1 ELP1 EML6 EMX2 ENTREP3 EPB41L5 EPHA1 EPN2 EPSTI1 ETF1 EXD3 EXPH5 EZR FAM177B FAM221A FAM81A FAT2 FBN1 FBXO4 FCGRT FEN1 FERMT1 FEV FGD2 FGF5 FHOD1 FKBP1B FLNC FLT3LG FNBP1L FNDC3B FOSB FRRS1 FRS2 FSCB FSCN2 FSD2 FUT9 FZD9 G6PC1 GABPB2 GAK GAL3ST4 GALNT12 GAREM1 GAS6 GCKR GDPD4 GEMIN5 GFI1B GIMAP6 GIMAP7 GLDC GLDN GLIS3 GLTPD2 GLYATL1 GMEB2 GMIP GMPPA GNA12 GNAS GOLGA3 GOLPH3 GPATCH1 GPATCH8 GPN1 GPR158 GPRC6A GRM5 GSAP GTF3C1 HAL HCFC2 HCN3 HDAC7 HDLBP HEATR5A HEG1 HEY2 HGS HIVEP1 HIVEP2 HK1 HMCN1 HMCN2 HMGCR HNRNPU HOXA7 HOXD8 HSD17B14 HSP90AB1 HSPA12B HSPA14 HSPA9 IFT172 IGSF3 IL16 IL34 IL4R ILRUN ING4 INSR INTS13 ITGAM ITSN1 JAKMIP1 JPH3 KALRN KANK2 KATNAL2 KATNB1 KCNJ3 KCNN4 KDELR1 KDM2A KDM4C KDR KIDINS220 KIF17 KIF19 KLHDC10 KMT2E KMT5B KRI1 KRT16 KRTAP21-2 LAMA3 LARS1 LCAT LCTL LDHAL6B LDLR LGI2 LIPC LIPG LMO7 LOXHD1 LPIN3 LPL LRP2 LRP5 LRPAP1 LRPPRC LSG1 LSP1 LTF LURAP1 MADD MAG MAMDC4 MAP1A MAP2K6 MAP3K20 MAPK15 MAST2 MAST3 MAST4 MAU2 MCTP2 MDGA1 ME3 MED23 MEF2B METRNL MFSD1 MLXIPL MMD MOV10 MREG MRPL11 MRPL15 MT1F MTCL1 MTCL2 MTF2 MTMR2 MTSS1 MTX3 MUC17 MXD3 MYBPHL MYH6 MYO1E MYO1H MYO5B MYOF MZT2B NAPA NBEAL1 NCAM2 NCAN NCAPG2 NCKIPSD NCS1 NDC80 NECAB1 NECTIN2 NEK9 NFAT5 NFIC NID2 NKAIN3 NLRP7 NOP56 NOTCH2 NOXA1 NPR3 NR1H3 NR2C2AP NRCAM NSD1 NTRK1 NUDT22 NWD1 NYAP1 NYNRIN OR10C1 OR10Z1 OR1N2 OR2H1 OR4D2 ORM1 OSBP OSTF1 OTOG OVGP1 OXCT1 PALD1 PALM3 PARP1 PARP8 PARS2 PARVB PAX7 PBX4 PCDHA9 PCNX1 PCNX2 PCSK4 PCSK5 PCSK7 PCSK9 PDE6A PDHB PDIA2 PEPD PER2 PF4 PF4V1 PIEZO1 PIK3R5 PITPNM1 PKD1L1 PKD1L2 PLA2G6 PLD2 PLEKHG7 PLEKHH3 PLXNA4 PLXNC1 PMFBP1 PML PNPLA7 POC5 POGZ POLK POLR3B POLR3H PPARD PPBP PPIL2 PPP2CB PPP3CB PPP4R2 PPP4R4 PRDM15 PRDM6 PRELID3B PRKCSH PRKCZ PRPF31 PRR12 PRUNE1 PSD2 PSMA3 PSMB6 PSME3IP1 PSRC1 PTH1R PTPRM PTPRS PUM2 RAB3A RAB3IP RAD9B RALBP1 RAP1A RARS2 RASA2 RASGEF1C RASSF5 RBKS RBL2 RBMS1 RELN RGS18 RGSL1 RHCE RIN2 RIPOR1 RIPOR2 RNF111 RNF149 RNF213 RNGTT ROBO1 ROBO2 RPL3 RPUSD1 RRP1 RTCB RTP3 RYR2 SARDH SBF1 SCARB1 SCEL SCUBE3 SCYL1 SDE2 SDK2 SEC11A SEC31A SEMA5A SERPINA1 SERPINA10 SERPINA3 SERPINA6 SERPINB7 SGK1 SGSM3 SH2D7 SH3BP2 SHANK1 SHC4 SIDT2 SIGIRR SIK3 SLC13A3 SLC13A5 SLC22A24 SLC25A42 SLC34A1 SLC39A14 SLC39A3 SLC39A8 SLC44A2 SLC4A1AP SLC6A2 SLC6A9 SLC7A6OS SLC8A1 SLCO1C1 SLCO6A1 SMAD7 SMARCA4 SNRPC SNX25 SOAT2 SORL1 SPACA1 SPAG9 SPATA31H1 SPNS3 SPOUT1 SPRYD3 SPTBN5 SRARP SREBF2 SSBP3 SSH2 SSRP1 ST13 ST3GAL2 ST6GAL1 STAB1 STAB2 STAR STC1 STK32C SUB1 SUCLG1 SUGP1 SUGP2 SUZ12 SV2B SVEP1 SYTL3 SZT2 TARM1 TAS1R3 TASP1 TBC1D2B TBC1D31 TBC1D4 TBL2 TBPL1 TCP11 TDO2 TDRD15 TDRD9 TEK TENM2 TEX15 TG TGM1 TH THBS4 THSD7B TKT TLR9 TM6SF2 TMA16 TMCC3 TMEM17 TMEM89 TMPRSS11E TNFRSF10D TNS2 TNS3 TOMM40 TOP3B TPH2 TPTE TRAF2 TRAP1 TRAPPC12 TRAPPC6A TRDN TRIM50 TRIM51 TRIML1 TRMT1 TRPC4AP TRPS1 TRPV3 TRPV4 TSPYL5 TUBE1 TYK2 TYW1 UBE3B UBIAD1 UBP1 UGT2B15 UMODL1 UPB1 USH2A USP1 USP24 USP4 USP47 USP6NL USP8 VARS2 VAV3 VEZT VPS13D VPS35L VWA2 VWA5A WDR19 WDR72 WDR93 WFDC3 WIPI2 WLS WNK1 WNT16 WRAP73 WWP2 XPO6 ZCCHC24 ZDBF2 ZFTRAF1 ZKSCAN7 ZMIZ1 ZMYM1 ZMYM4 ZNF101 ZNF207 ZNF253 ZNF273 ZNF385C ZNF512 ZNF574 ZNF638 ZNF653 ZNF681 ZNF682 ZNF7 ZNF700 ZNF710 ZNF732 ZNF76 ZNF93 ZPR1 ZRANB2 ZSCAN20 ZSWIM8
